Gene lists read by software from the paper's tables and supplementary files (Rummagene). Names were converted to human gene symbols, whatever the organism studied; row order is not kept.

Genes (11): ATP5PF, F10, F11, F12, F2, F3, F5, F7, F8, F9, MAMLD1
Column: 12917_2018_Article_1438.nxml--Sample
Caption: (n = 7) was observed. Only 2 samples were detected with triple infection (Table **4**)  Screening results for 40 clinical samples for Luminex x-TAG assayF1F2F3F4F5F6F7F8F9F10F11F12F13F14F15F16F17F18F19F20

Paper: PMC5889542
